Source: Rummagene, which extracts columns of genes from supplementary tables. Genes are given as human symbols even where the study used another organism, and not in the table's order.

Genes (12): ABCC4, APEX1, CYP1A1, CYP4F2, GRIA1, ITPA, MOCOS, MTHFR, NUDT15, PACSIN2, SLCO1B1, TPMT
Column: crt-2017-351.nxml--Gene
Caption: The results of candidate gene analysis are summarized in **Table 2**  Frequencies of candidate gene loci subjected to subsequent validationNUDT15APEX1ABCC4CYP4F2CYP1A1SLCO1B1ITPAMTHFRGRIA1MOCOSPACSIN2TPMT

Paper: PMC6056975
